Paper: PMC9355597 (part 1 of 4)
Source: Rummagene, which extracts columns of genes from supplementary tables. Genes are given as human symbols even where the study used another organism, and not in the table's order.

Column: DataSheet_1.csv--gene
Caption: We collected all IGF regulator genes according to prior researches and reviews ( **Table S1**)  List of IGF regulator genes  Click here for additional data file
Genes (30): AKT1, BAD, CA1, CRK, CRKL, GRB10, GRB2, HRAS, IGF1, IGF1R, IRS1, IRS2, NCK2, PDPK1, PIK3CA, PIK3R1, PRKCD, PRKCZ, PRKD1, PTK2, PTPN1, PTPN11, PXN, RACK1, RAF1, RPS6KB1, SHC1, SOS1, YWHAE, YWHAZ

Column: DataSheet_4.csv--5q35_3; DataSheet_2.csv--5q35_3
Caption: We further analyzed drug responsiveness of different subtypes to 138 small molecular inhibitors ( **Supplementary Table 4**)  List of discovered small-molecule drugs that could be used as potential drugs for the treatment of ccRCC  Click here for additional data file
Genes (90): ADAMTS2, ARL10, B4GALT7, BTNL3, BTNL8, BTNL9, CANX, CBY3, CDHR2, CLK4, CLTB, CNOT6, COL23A1, CPLX2, DBN1, DDX41, DOK3, DRD1, EIF4E1B, F12, FAF2, FAM153A, FAM193B, FGFR4, FLT4, GFPT2, GMCL2, GPRIN1, GRK6, GRM6, HIGD2A, HK3, HNRNPAB, HNRNPH1, HRH2, KIAA1191, LMAN2, LTC4S, MAML1, MAPK9, MGAT1, MGAT4B, MRNIP, MXD3, N4BP3, NHP2, NOP16, NSD1, OR2V1, OR2V2, OR2Y1, OR4F16, OR4F29, PDLIM7, PFN3, PHYKPL, PRELID1, PROP1, PRR7, RAB24, RACK1, RASGEF1C, RGS14, RMND5B, RNF130, RNF44, RUFY1, SCGB3A1, SFXN1, SIMC1, SLC34A1, SNCB, SQSTM1, TBC1D9B, THOC3, TMED9, TRIM41, TRIM52, TRIM7, TSPAN17, UIMC1, UNC5A, ZFP2, ZFP62, ZNF346, ZNF354A, ZNF354B, ZNF354C, ZNF454, ZNF879

Column: DataSheet_4.csv--5q23_2
Genes (6): CEP120, CSNK1G3, PPIC, PRDM6, SNX2, SNX24

Column: DataSheet_4.csv--2q32_2
Genes (232): ABCB11, ABI2, ACADL, ADAM23, AGPS, AKAP19, ALS2, ANKAR, ANKRD44, AOX1, ASNSD1, ATF2, ATP5MC3, B3GALT1, BBS5, BMPR2, BOLL, BZW1, C2orf66, C2orf69, C2orf80, CALCRL, CARF, CASP10, CASP8, CATSPERT, CAVIN2, CCDC141, CCDC150, CCNYL1, CD28, CDCA7, CDK15, CERKL, CERS6, CFAP210, CFLAR, CHN1, CHRNA1, CIRSR, CLK1, CMKLR2, COBLL1, COL3A1, COL5A2, COQ10B, CPO, CPS1, CREB1, CRYGA, CRYGB, CRYGC, CRYGD, CSRNP3, CTLA4, CWC22, CYBRD1, CYP20A1, DCAF17, DHRS9, DLX1, DLX2, DNAH7, DNAJC10, DUSP19, DYNC1I2, DYTN, EEF1B2, ERBB4, ERICH2, EVX2, FAM117B, FAM171B, FASTKD1, FASTKD2, FIGN, FKBP7, FLACC1, FRZB, FSIP2, FTCDNL1, FZD5, FZD7, G6PC2, GAD1, GALNT3, GLS, GORASP2, GPR155, GRB14, GTF3C3, GULP1, HAT1, HECW2, HIBCH, HNRNPA3, HOXD1, HOXD10, HOXD11, HOXD12, HOXD13, HOXD3, HOXD4, HOXD8, HOXD9, HSPD1, HSPE1, HSPE1-MOB4, HYCC2, ICA1L, ICOS, IDH1, IFT70A, INO80D, INPP1, ITGA4, ITGA6, ITGAV, ITPRID2, KANSL1L, KCTD18, KIAA2012, KLF7, KLHL23, KLHL41, LANCL1, LNPK, LRP2, MAP2, MAP3K20, MARS2, MDH1B, METAP1D, METTL21A, METTL5, METTL8, MFSD6, MOB4, MPP4, MSTN, MTX2, MYL1, MYO1B, MYO3B, NAB1, NABP1, NBEAL1, NCKAP1, NDUFB3, NDUFS1, NEMP2, NEUROD1, NFE2L2, NIF3L1, NOP58, NOSTRIN, NRP2, NUP35, OLA1, ORC2, ORMDL1, OSBPL6, OSGEPL1, PARD3B, PDE11A, PDE1A, PDK1, PGAP1, PHOSPHO2, PHOSPHO2-KLHL23, PIKFYVE, PJVK, PLCL1, PLEKHA3, PLEKHM3, PMS1, PPIG, PPIL3, PPP1R1C, PRKRA, PTH2R, RAPGEF4, RAPH1, RBM45, RFTN2, RPE, SATB2, SCN1A, SCN2A, SCN3A, SCN7A, SCN9A, SCRN3, SESTD1, SF3B1, SGO2, SLC25A12, SLC38A11, SLC39A10, SLC40A1, SP3, SP5, SP9, SPATS2L, SPC25, SSB, STAT1, STAT4, STK17B, STK39, STRADB, SUMO1, TFPI, TLK1, TMEFF2, TMEM237, TRAK2, TTC21B, TTN, TYW5, UBE2E3, UBR3, UNC80, WDR12, WDR75, WIPF1, XIRP2, ZC3H15, ZDBF2, ZNF385B, ZNF804A, ZSWIM2

Column: DataSheet_4.csv--12p13_33
Genes (167): A2M, A2ML1, ACRBP, ACSM4, ADIPOR2, AICDA, AKAP3, ANO2, APOBEC1, ATN1, B4GALNT3, C12orf57, C1R, C1RL, C1S, C3AR1, CACNA1C, CACNA2D4, CCDC77, CCND2, CD163, CD163L1, CD27, CD4, CD69, CD9, CDCA3, CHD4, CLEC12A, CLEC12B, CLEC1A, CLEC1B, CLEC2A, CLEC2B, CLEC2D, CLEC4A, CLEC4C, CLEC4D, CLEC4E, CLEC6A, CLEC7A, CLEC9A, CLSTN3, COPS7A, CRACR2A, DCP1B, DPPA3, DYRK4, EMG1, ENO2, ERC1, FAM90A1, FBXL14, FERRY3, FGF23, FGF6, FKBP4, FOXJ2, FOXM1, GABARAPL1, GALNT8, GAPDH, GDF3, GNB3, GPR162, IFFO1, ING4, IQSEC3, ITFG2, KCNA1, KCNA5, KCNA6, KDM5A, KLRB1, KLRC1, KLRC2, KLRC3, KLRC4, KLRC4-KLRK1, KLRD1, KLRF1, KLRF2, KLRG1, KLRK1, LAG3, LPAR5, LPCAT3, LRRC23, LRTM2, LTBR, M6PR, MAGOHB, MFAP5, MLF2, MRPL51, NANOG, NANOGNB, NCAPD2, NDUFA9, NECAP1, NINJ2, NOP2, NRIP2, NTF3, OLR1, P3H3, PARP11, PEX5, PHB2, PHC1, PIANP, PLEKHG6, PRB1, PRB2, PRB3, PRB4, PRH1, PRH1-TAS2R14, PRH2, PRMT8, PRR4, PTMS, PTPN6, PZP, RAD51AP1, RAD52, RBP5, RHNO1, RIMKLB, SCNN1A, SLC2A14, SLC2A3, SLC6A12, SLC6A13, SMIM10L1, SPSB2, STYK1, TAPBPL, TAS2R10, TAS2R13, TAS2R14, TAS2R19, TAS2R20, TAS2R30, TAS2R31, TAS2R42, TAS2R43, TAS2R46, TAS2R50, TAS2R7, TAS2R8, TAS2R9, TEAD4, TIGAR, TMEM52B, TNFRSF1A, TPI1, TSPAN9, TULP3, USP5, VAMP1, VWF, WNK1, WNT5B, YBX3, ZNF384, ZNF705A

Column: DataSheet_4.csv--6p21_1
Genes (27): AARS2, ABCC10, CAPN11, CRIP3, DLK2, DRC5, GTPBP2, HSP90AB1, LRRC73, MAD2L1BP, MRPL14, MRPS18A, NFKBIE, POLH, POLR1C, RSPH9, SLC22A7, SLC29A1, SLC35B2, TJAP1, TMEM151B, TMEM63B, TTBK1, VEGFA, XPO5, YIPF3, ZNF318

Column: DataSheet_4.csv--1q21_3
Genes (555): ABL2, ACBD6, ACKR1, ACP6, ADAM15, ADAMTS4, ADAMTSL4, ADAR, ADCY10, AIM2, ALDH9A1, ANGPTL1, ANKRD34A, ANKRD35, ANKRD45, ANP32E, ANXA9, APCS, APH1A, APOA2, APOBEC4, AQP10, ARHGAP30, ARHGEF11, ARHGEF2, ARNT, ARPC5, ASH1L, ASTN1, ATF6, ATP1A2, ATP1A4, ATP1B1, ATP8B2, AXDND1, B3GALT2, B4GALT3, BCAN, BCL9, BGLAP, BLZF1, BNIPL, BOLA1, BRINP2, BRINP3, C1orf105, C1orf21, C1orf226, C1orf54, C1orf56, C2CD4D, CA14, CACNA1E, CACYBP, CADM3, CASQ1, CCDC181, CCDC190, CCT3, CD160, CD1A, CD1B, CD1C, CD1D, CD1E, CD244, CD247, CD48, CD5L, CD84, CDC42SE1, CDC73, CELF3, CENPL, CEP350, CERS2, CFAP126, CFAP141, CFAP45, CGN, CHD1L, CHRNB2, CHTOP, CIART, CKS1B, CLK2, COLGALT2, COP1, COPA, CRABP2, CRCT1, CREB3L4, CREG1, CRNN, CRP, CRTC2, CTSK, CTSS, DAP3, DARS2, DCAF6, DCAF8, DCST1, DCST2, DDR2, DEDD, DENND4B, DHX9, DNM3, DPM3, DPT, DUSP12, DUSP23, ECM1, EDEM3, EFNA1, EFNA3, EFNA4, ENSA, ENTREP3, ETV3, ETV3L, F11R, F5, FAM163A, FAM20B, FAM78B, FASLG, FCER1A, FCER1G, FCGR1A, FCGR2A, FCGR2B, FCGR2C, FCGR3A, FCGR3B, FCRL1, FCRL2, FCRL3, FCRL4, FCRL5, FCRL6, FCRLA, FCRLB, FDPS, FIRRM, FLAD1, FLG, FLG2, FMO1, FMO2, FMO3, FMO4, FMO5, GABPB2, GATAD2B, GBA1, GJA5, GJA8, GLMP, GLRX2, GLUL, GOLPH3L, GON4L, GORAB, GPA33, GPATCH4, GPHRA, GPHRB, GPR161, GPR52, H2AC18, H2AC20, H2AC21, H2BC18, H2BC21, H3C13, H3C15, H4C14, HAPLN2, HAX1, HCN3, HDGF, HJV, HMCN1, HORMAD1, HRNR, HSD17B7, HSPA6, HYDIN, IER5, IFI16, IGSF8, IGSF9, IL6R, ILDR2, ILF2, INSRR, INTS3, IQGAP3, ISG20L2, ITGA10, ITLN1, ITLN2, IVL, IVNS1ABP, JTB, KCNJ10, KCNJ9, KCNN3, KCNT2, KHDC4, KIAA0040, KIAA1614, KIFAP3, KIRREL1, KLHDC9, KLHL20, KPLCE, KPRP, KRTCAP2, LAMC1, LAMC2, LAMTOR2, LCE1A, LCE1B, LCE1C, LCE1D, LCE1E, LCE1F, LCE2A, LCE2B, LCE2C, LCE2D, LCE3A, LCE3B, LCE3C, LCE3D, LCE3E, LCE4A, LCE5A, LCE6A, LELP1, LENEP, LHX4, LINGO4, LIX1L, LMNA, LMX1A, LRRC52, LRRC71, LTAP1, LY9, LYSMD1, MAEL, MCL1, MEF2D, METTL13, METTL18, METTL25B, MEX3A, MGST3, MINDY1, MLLT11, MNDA, MPC2, MPZ, MPZL1, MR1, MROH9, MRPL24, MRPL9, MRPS14, MRPS21, MSTO1, MTMR11, MTX1, MUC1, MYOC, NAXE, NBPF10, NBPF11, NBPF12, NBPF14, NBPF15, NBPF20, NBPF8, NBPF9, NCF2, NCSTN, NDUFS2, NECTIN4, NES, NHLH1, NIBAN1, NIT1, NME7, NMNAT2, NOS1AP, NOTCH2, NPHS2, NPL, NPR1, NR1I3, NTMT2, NTRK1, NUDT17, NUDT4B, NUF2, NUP210L, OAZ3, ODR4, OLFML2B, OR10J1, OR10J5, OR10K1, OR10K2, OR10R2, OR10T2, OR10X1, OR10Z1, OR6K2, OR6K3, OR6K6, OR6N1, OR6N2, OR6P1, OR6Y1, OTUD7B, PAPPA2, PAQR6, PBX1, PBXIP1, PCP4L1, PDC, PDE4DIP, PDZK1, PEA15, PEAR1, PEX11B, PEX19, PFDN2, PGLYRP3, PGLYRP4, PI4KB, PIAS3, PIGC, PIGM, PIP5K1A, PKLR, PLA2G4A, PLEKHO1, PMF1, PMF1-BGLAP, PMVK, POGK, POGZ, POLR3C, POLR3GL, POU2F1, POU5F1B, PPIAL4A, PPIAL4C, PPIAL4D, PPIAL4E, PPIAL4G, PPOX, PRCC, PRDX6, PRG4, PRKAB2, PRPF3, PRR9, PRRC2C, PRRX1, PRUNE1, PSMB4, PSMD4, PTGS2, PYGO2, PYHIN1, QSOX1, RAB13, RAB25, RABGAP1L, RALGPS2, RASAL2, RBM8A, RC3H1, RCSD1, RFX5, RGL1, RGS1, RGS13, RGS16, RGS18, RGS2, RGS21, RGS4, RGS5, RGS8, RGSL1, RHBG, RIIAD1, RIT1, RNASEL, RNF115, RNF2, RO60, RORC, RPRD2, RPS27, RPTN, RUMY2, RUMY3, RUMY4, RUSC1, RXFP4, RXRG, S100A1, S100A10, S100A11, S100A12, S100A13, S100A14, S100A16, S100A2, S100A3, S100A4, S100A5, S100A6, S100A7, S100A7A, S100A8, S100A9, SCAMP3, SCNM1, SCYL3, SDHC, SEC16B, SEC22B, SELE, SELENBP1, SELL, SELP, SEMA4A, SEMA6C, SERPINC1, SETDB1, SF3B4, SFT2D2, SH2D1B, SH2D2A, SHC1, SHCBP1L, SHE, SLAMF1, SLAMF6, SLAMF7, SLAMF8, SLAMF9, SLC19A2, SLC25A44, SLC27A3, SLC39A1, SLC50A1, SLC9C2, SMCP, SMG5, SMG7, SNAPIN, SNX27, SOAT1, SPATA46, SPRR1A, SPRR1B, SPRR2A, SPRR2B, SPRR2D, SPRR2E, SPRR2F, SPRR2G, SPRR3, SPRR4, SPTA1, SRGAP2B, SRGAP2C, SSR2, STX6, SUCO, SV2A, SWT1, SYT11, TADA1, TAGLN2, TARS2, TBX19, TCHH, TCHHL1, TDRD10, TDRD5, TDRKH, TEDDM1, TEX35, THBS3, THEM4, THEM5, TIPE2, TIPRL, TMCO1, TMEM79, TMOD4, TNFAIP8L2-SCNM1, TNFSF18, TNFSF4, TNN, TNR, TOMM40L, TOR1AIP1, TOR1AIP2, TOR3A, TPM3, TPR, TRIM46, TRMT1L, TSACC, TSEN15, TSTD1, TTC24, TUFT1, TXNIP, UAP1, UBAP2L, UBE2Q1, UBQLN4, UCHL5, UCK2, UFC1, UHMK1, USF1, USP21, VAMP4, VANGL2, VHLL, VPS45, VPS72, VSIG8, XCL1, XCL2, XPR1, YY1AP1, ZBTB37, ZBTB7B, ZNF648, ZNF687

Column: DataSheet_4.csv--8q24_21
Genes (200): AARD, ABRA, ADCK5, ADCY8, ADGRB1, AGO2, ANGPT1, ANXA13, ARC, ARHGAP39, ASAP1, ATAD2, ATP6V1C1, AZIN1, BAALC, BOP1, C8orf33, C8orf76, C8orf82, CATSPERQ, CCDC166, CCN4, CHRAC1, COL14A1, COL22A1, COLEC10, COMMD5, CPSF1, CSMD3, CTHRC1, CYC1, CYP11B1, CYP11B2, CYRIB, DCAF13, DCSTAMP, DENND3, DEPTOR, DERL1, DGAT1, DNAAF11, DPYS, DSCC1, EBAG9, EEF1D, EFR3A, EIF3E, EIF3H, EMC2, ENPP2, ENY2, EPPK1, EXOSC4, EXT1, FAM135B, FAM91A1, FBXL6, FBXO32, FER1L6, FOXH1, FZD6, GFUS, GLI4, GML, GPAA1, GPIHBP1, GPR20, GPT, GRHL2, GRINA, GSDMC, GSDMD, HAS2, HGH1, HHLA1, HSF1, IQANK1, JRK, KCNK9, KCNQ3, KCNV1, KHDRBS3, KIFC2, KLF10, KLHL38, LRATD2, LRP12, LRRC14, LRRC24, LY6D, LY6E, LY6H, LY6K, LYNX1, LYPD2, MAF1, MAFA, MAL2, MAPK15, MED30, MROH1, MROH5, MROH6, MRPL13, MTBP, MTSS1, MYC, NAPRT, NCALD, NDRG1, NDUFB9, NRBP2, NSMCE2, NTAQ1, NUDCD1, OC90, ODF1, OPLAH, OXR1, PARP10, PHF20L1, PKHD1L1, PLEC, POU5F1B, PPP1R16A, PSCA, PTK2, PTP4A3, PUF60, PYCR3, RAD21, RECQL4, RHPN1, RIMS2, RNF139, RPL8, RRM2B, RSPO2, SACK1A, SACK1H, SAMD12, SCRIB, SCRT1, SCX, SHARPIN, SLA, SLC25A32, SLC30A8, SLC33A2, SLC39A4, SLC45A4, SLC52A2, SLURP1, SNTB1, SPATC1, SQLE, ST3GAL1, SYBU, TAF2, TATDN1, TBC1D31, TG, THEM6, TIGD5, TMEM65, TMEM71, TMEM74, TNFRSF11B, TONSL, TOP1MT, TRAPPC9, TRHR, TRIB1, TRPS1, TSNARE1, TYW2, UBR5, UTP23, VPS28, WASHC5, WDR97, ZC3H3, ZFAT, ZFP41, ZFPM2, ZFTRAF1, ZHX1, ZHX1-C8orf76, ZHX2, ZNF16, ZNF250, ZNF251, ZNF34, ZNF517, ZNF572, ZNF623, ZNF696, ZNF7, ZNF706, ZNF707

Column: DataSheet_4.csv--2q37_3
Genes (54): AGXT, ANKMY1, ANO7, AQP12A, AQP12B, ASB1, ATG4B, BOK, CAPN10, COL6A3, COPS8, COPS9, D2HGDH, DTYMK, DUSP28, ERFE, ESPNL, FARP2, GAL3ST2, GPC1, GPR35, HDAC4, HDLBP, HES6, IFT54, ILKAP, ING5, KIF1A, KLHL30, LRRFIP1, MAB21L4, MLPH, MTERF4, NDUFA10, NEU4, OR6B2, OR6B3, OTOS, PASK, PDCD1, PER2, PPP1R7, PRLH, RAB17, RAMP1, RBM44, RNPEPL1, RTP5, SCLY, SNED1, STK25, THAP4, TWIST2, UBE2F

Column: DataSheet_4.csv--3p14_3
Genes (11): ABHD6, ACOX2, CFAP20DC, DNASE1L3, FAM107A, FAM3D, FHIT, KCTD6, PDHB, PXK, RPP14

Column: DataSheet_4.csv--1p36_11
Genes (491): A3GALT2, AADACL3, AADACL4, ACAP3, ACOT7, ACTL8, ACTRT2, ADGRB2, ADPRS, AGMAT, AGO1, AGO3, AGO4, AGRN, AGTRAP, AHDC1, AJAP1, AK2, AKR7A2, AKR7A3, AKR7L, ALDH4A1, ALPL, ANGPTL7, ANKRD65, ARHGEF10L, ARHGEF16, ARHGEF19, ARID1A, ASAP3, ATAD3A, ATAD3B, ATAD3C, ATP13A2, ATP5IF1, AUNIP, AURKAIP1, AZIN2, B3GALT6, BSDC1, C1QA, C1QB, C1QC, C1QTNF12, C1orf159, C1orf167, C1orf174, C1orf216, C1orf94, CA6, CALML6, CAMK2N1, CAMTA1, CAPZB, CASP9, CASZ1, CATSPER4, CCDC27, CCDC28B, CCNL2, CD164L2, CD52, CDA, CDC42, CDK11A, CDK11B, CELA2A, CELA2B, CELA3A, CELA3B, CENPS, CENPS-CORT, CEP104, CEP85, CFAP107, CFAP74, CHD5, CIROZ, CLCN6, CLCNKA, CLCNKB, CLIC4, CLSPN, CLSTN1, CNKSR1, CNR2, COL16A1, COL8A2, CORT, CPLANE2, CPTP, CROCC, CRYBG2, CSF3R, CSMD2, CTNNBIP1, CTRC, DCDC2B, DDI2, DDOST, DFFA, DFFB, DHDDS, DHRS3, DISP3, DLGAP3, DNAJC11, DNAJC16, DNAJC8, DRAXIN, DVL1, E2F2, ECE1, EFHD2, EIF3I, EIF4G3, ELOA, EMC1, ENO1, EPB41, EPHA2, EPHA8, EPHB2, ERRFI1, ESPN, EVA1B, EXOSC10, EXTL1, EYA3, FAAP20, FABP3, FAM110D, FAM131C, FAM167B, FAM229A, FAM43B, FAM76A, FBLIM1, FBXO2, FBXO42, FBXO44, FBXO6, FCN3, FGR, FHAD1, FNDC10, FNDC5, FUCA1, GABRD, GALE, GJA4, GJB3, GJB4, GJB5, GMEB1, GNB1, GPATCH3, GPN2, GPR153, GPR157, GPR3, GRHL3, GRIK3, H6PD, HCRTR1, HDAC1, HES2, HES3, HES4, HES5, HMGB4, HMGCL, HMGN2, HNRNPCL1, HNRNPCL2, HNRNPCL3, HNRNPCL4, HNRNPR, HP1BP3, HPCA, HSPB7, HSPG2, HTR1D, HTR6, ICMT, ID3, IFFO2, IFI6, IFNLR1, IGSF21, IL22RA1, INTS11, IQCC, ISG15, KAZN, KCNAB2, KDF1, KDM1A, KHDRBS1, KIAA0319L, KIAA2013, KIF17, KIF1B, KLHDC7A, KLHL17, KLHL21, KPNA6, LACTBL1, LAPTM5, LCK, LDLRAD2, LDLRAP1, LIN28A, LRRC38, LRRC47, LSM10, LUZP1, LYPLA2, LZIC, MACO1, MAD2L2, MAN1C1, MAP3K6, MAP7D1, MARCKSL1, MASP2, MATN1, MECR, MED18, MEGF6, MFAP2, MFN2, MIB2, MICOS10, MICOS10-NBL1, MIIP, MMEL1, MMP23B, MNMIP1, MORN1, MRPL20, MRPS15, MRTO4, MTFR1L, MTHFR, MTOR, MUL1, MXRA8, MYOM3, NADK, NBL1, NBPF1, NBPF3, NCDN, NCMAP, NECAP2, NHSL3, NIPAL3, NKAIN1, NMNAT1, NOC2L, NOL9, NPHP4, NPPA, NPPB, NR0B2, NUDC, OPRD1, OR4F16, OR4F29, OR4F5, OSCP1, OTUD3, PADI1, PADI2, PADI3, PADI4, PADI6, PAFAH2, PANK4, PAQR7, PARK7, PAX7, PDIK1L, PDPN, PEF1, PER3, PERM1, PEX10, PEX14, PGD, PHACTR4, PHC2, PHF13, PIGV, PIK3CD, PINK1, PITHD1, PLA2G2A, PLA2G2C, PLA2G2D, PLA2G2E, PLA2G2F, PLA2G5, PLCH2, PLEKHG5, PLEKHM2, PLEKHN1, PLOD1, PNRC2, PPP1R8, PRAMEF1, PRAMEF10, PRAMEF11, PRAMEF12, PRAMEF13, PRAMEF14, PRAMEF15, PRAMEF17, PRAMEF18, PRAMEF19, PRAMEF2, PRAMEF20, PRAMEF22, PRAMEF25, PRAMEF26, PRAMEF27, PRAMEF33, PRAMEF4, PRAMEF5, PRAMEF6, PRAMEF7, PRAMEF8, PRDM16, PRDM2, PRKCZ, PRXL2B, PSMB2, PTAFR, PTP4A2, PTPRU, PUM1, PUSL1, RAB42, RAP1GAP, RBBP4, RBP7, RCAN3, RCC1, RCC2, RER1, RERE, RHCE, RHD, RNF186, RNF19B, RNF207, RNF223, RPA2, RPL11, RPL22, RPS6KA1, RSRP1, RUNX3, S100PBP, SAMD11, SCNN1D, SDC3, SDF4, SDHB, SELENON, SERINC2, SESN2, SFN, SFPQ, SH2D5, SH3BGRL3, SKI, SLC25A33, SLC25A34, SLC2A5, SLC2A7, SLC30A2, SLC35E2B, SLC45A1, SLC66A1, SLC9A1, SMIM1, SMIM12, SMPDL3B, SNRNP40, SPATA21, SPEN, SPOCD1, SPSB1, SRARP, SRM, SRRM1, SRSF10, SRSF4, SSU72, STK40, STMN1, STPG1, STX12, SYF2, SYNC, SYTL1, SZRD1, TAF12, TARDBP, TAS1R1, TAS1R2, TAS1R3, TCEA3, TEKT2, TENT5B, TEX46, TFAP2E, THAP3, THEMIS2, THRAP3, TINAGL1, TMCO4, TMEM200B, TMEM201, TMEM222, TMEM234, TMEM240, TMEM278, TMEM35B, TMEM39B, TMEM50A, TMEM51, TMEM52, TMEM54, TMEM82, TNFRSF14, TNFRSF18, TNFRSF1B, TNFRSF25, TNFRSF4, TNFRSF8, TNFRSF9, TP73, TPRG1L, TRAPPC3, TRIM62, TRIM63, TRNAU1AP, TRNP1, TSLIG1, TSSK3, TTC34, TTLL10, TXLNA, UBE2J2, UBE4B, UBIAD1, UBR4, UBXN10, UBXN11, UQCRHL, USP48, UTS2, VAMP3, VPS13D, VWA1, VWA5B1, WASF2, WDTC1, WNT4, WRAP73, XKR8, YARS1, YTHDF2, ZBTB17, ZBTB40, ZBTB48, ZBTB8A, ZBTB8B, ZCCHC17, ZDHHC18, ZMYM1, ZMYM4, ZMYM6, ZNF362, ZNF436, ZNF593, ZNF683, ZSCAN20

Column: DataSheet_4.csv--3p14_1
Genes (8): ARL6IP5, EOGT, FRMD4B, LMOD3, TAFA1, TAFA4, TMF1, UBA3

Column: DataSheet_4.csv--1q42_3; DataSheet_3.csv--1q41
Genes (239): ABCB10, ACBD3, ACTA1, ACTN2, ADSS2, AGT, AHCTF1, AIDA, AKT3, ANGEL2, ARF1, ARID4B, ARV1, ATF3, B3GALNT2, BATF3, BECN2, BPNT1, BROX, C1orf115, C1orf198, C1orf35, CAPN2, CAPN8, CAPN9, CATSPERE, CCDC185, CCSAP, CDC42BPA, CENPF, CEP170, CHML, CHRM3, CNIH3, CNIH4, CNST, COA6, COG2, COQ8A, COX20, DEGS1, DESI2, DISC1, DISP1, DNAH14, DRC8, DTL, DUSP10, EDARADD, EGLN1, ENAH, EPHX1, EPRS1, ERO1B, ESRRG, EXO1, EXOC8, FAM177B, FAM89A, FBXO28, FH, FLVCR1, FMN2, FSAF1, GALNT2, GARIN4, GCSAML, GGPS1, GJC2, GNG4, GNPAT, GPATCH2, GPR137B, GREM2, GUK1, H2AC25, H2BC26, H3-3A, H3-4, HEATR1, HHIPL2, HLX, HNRNPU, IARS2, IBA57, INTS7, IRF2BP2, ITPKB, JMJD4, KCNH1, KCNK1, KCNK2, KCTD3, KIF26B, KMO, LBR, LEFTY1, LEFTY2, LGALS8, LIN9, LPGAT1, LYPD8, LYPLAL1, LYST, MAP10, MAP1LC3C, MAP3K21, MARK1, MIA3, MIXL1, MRPL55, MT1HL1, MTR, NEK2, NENF, NID1, NLRP3, NSL1, NTPCR, NUP133, NVL, OBSCN, OPN3, OR11L1, OR13G1, OR14A16, OR14C36, OR14I1, OR1C1, OR2AK2, OR2B11, OR2C3, OR2G2, OR2G3, OR2G6, OR2L13, OR2L2, OR2L3, OR2L5, OR2L8, OR2M2, OR2M3, OR2M4, OR2M5, OR2M7, OR2T1, OR2T10, OR2T11, OR2T12, OR2T2, OR2T27, OR2T29, OR2T3, OR2T33, OR2T34, OR2T35, OR2T4, OR2T5, OR2T6, OR2T8, OR2W3, OR6F1, PACC1, PARP1, PCNX2, PGBD2, PGBD5, PLD5, PPP2R5A, PROX1, PRSS38, PSEN2, PTPN14, PYCR2, RAB3GAP2, RAB4A, RBM34, RCOR3, RD3, RGS7, RHOU, RNF187, RPS6KC1, RRP15, RYR2, SCCPDH, SDCCAG8, SDE2, SH3BP5L, SIPA1L2, SLC30A1, SLC30A10, SLC35F3, SMYD2, SMYD3, SNAP47, SPATA17, SPATA45, SPMIP3, SPRTN, SRP9, STUM, SUSD4, TAF1A, TAF5L, TARBP1, TATDN3, TBCE, TFB2M, TGFB2, TLR5, TMEM63A, TOMM20, TP53BP2, TRAF5, TRIM11, TRIM17, TRIM58, TRIM67, TSNAX, TTC13, URB2, USH2A, VASH2, VN1R5, WDR26, WDR64, WNT3A, WNT9A, ZBTB18, ZNF124, ZNF496, ZNF669, ZNF670, ZNF672, ZNF678, ZNF692, ZNF695, ZP4

Column: DataSheet_4.csv--14q31_1
Genes (84): ABCD4, ACOT1, ACOT2, ACOT4, ACOT6, ACYP1, ADCK1, AHSA1, ALDH6A1, ALKBH1, ANGEL1, AREL1, BATF, BBOF1, CEP128, CIPC, COQ6, DCAF4, DIO2, DLST, DNAL1, DPF3, EIF2B2, ENTPD5, ERG28, ESRRB, FAM161B, FCF1, FLVCR2, FOS, GPATCH2L, GSTZ1, GTF2A1, HEATR4, IFT43, IRF2BPL, ISCA2, ISM2, JDP2, LIN52, LRRC74A, LTBP2, MIDEAS, MLH3, NEK9, NGB, NOXRED1, NPC2, NRXN3, NUMB, PAPLN, PGF, PNMA1, POMT2, PROX2, PSEN1, PTGR2, RBM25, RGS6, RIOX1, RPS6KL1, SAMD15, SEL1L, SIPA1L1, SLIRP, SNW1, SPTLC2, STON2, SYNDIG1L, TGFB3, TMED10, TMED8, TMEM63C, TSHR, TTLL5, VASH1, VIPAS39, VRTN, VSX2, YLPM1, ZC2HC1C, ZDHHC22, ZFYVE1, ZNF410

Column: DataSheet_4.csv--3p13
Genes (6): EBLN2, GXYLT2, PDZRN3, PPP4R2, RYBP, SHQ1

Column: DataSheet_4.csv--3p25_1
Genes (654): ABHD10, ABHD14A, ABHD14A-ACY1, ABHD14B, ABHD5, ABHD6, ABI3BP, ACAA1, ACKR2, ACOX2, ACTR8, ACVR2B, ACY1, ADAMTS9, ADCY5, ADGRG7, ADPRH, ALAS1, ALCAM, ALDH1L1, ALS2CL, AMIGO3, AMT, ANKRD28, ANO10, APEH, APPL1, ARF4, ARGFX, ARHGAP31, ARHGEF3, ARIH2, ARL13B, ARL6, ARL6IP5, ARL8B, ARPC4, ARPC4-TTLL3, ARPP21, ASB14, ATG3, ATG7, ATP2B2, ATP6V1A, ATRIP, ATXN7, AZI2, B4GALT4, BAP1, BBX, BHLHE40, BOC, BRK1, BRPF1, BSN, BTD, BTLA, C3orf18, C3orf22, C3orf38, C3orf49, C3orf52, C3orf62, CACNA1D, CACNA2D2, CACNA2D3, CADM2, CADPS, CAMK1, CAMKV, CAMP, CAND2, CAPN7, CASR, CAV3, CBLB, CCDC12, CCDC13, CCDC14, CCDC174, CCDC191, CCDC51, CCDC54, CCDC66, CCDC71, CCDC80, CCK, CCR1, CCR2, CCR3, CCR4, CCR5, CCR8, CCR9, CCRL2, CD200, CD200R1, CD200R1L, CD47, CD80, CD86, CD96, CDC25A, CDCP1, CDHR4, CELSR3, CEP15, CEP97, CFAP100, CFAP20DC, CFAP44, CFAP91, CGGBP1, CHCHD4, CHDH, CHL1, CHMP2B, CHST13, CIDEC, CIMIP7, CIP2A, CISH, CLASP2, CLDND1, CLEC3B, CMC1, CMSS1, CMTM6, CMTM7, CMTM8, CNOT10, CNTN3, CNTN4, CNTN6, COL7A1, COL8A1, COLQ, COX17, CPNE9, CPOX, CRBN, CRELD1, CRIPTO, CRTAP, CRYBG3, CSPG5, CSRNP1, CSTA, CTDSPL, CTNNB1, CX3CR1, CXCR6, CYB561D2, CYP8B1, DAG1, DALRD3, DAZL, DCAF1, DCBLD2, DCLK3, DCP1A, DENND6A, DHFR2, DHX30, DLEC1, DNAH1, DNAH12, DNASE1L3, DOCK3, DPH3, DPPA2, DPPA4, DRD3, DTX3L, DUSP7, DYNC1LI1, DZIP3, EAF1, EAF2, EBLN2, EDEM1, EFHB, EIF1B, EIF4E3, ELP6, EMC3, ENTPD3, EOGT, EOMES, EPHA3, EPHA6, EPM2AIP1, ERC2, EXOG, EXOSC7, FAM107A, FAM162A, FAM194C, FAM3D, FANCD2, FANCD2OS, FBLN2, FBXL2, FBXO40, FBXW12, FEZF2, FGD5, FHIT, FILIP1L, FLNB, FOXP1, FRG2C, FRMD4B, FSTL1, FYCO1, GABRR3, GADL1, GALNT15, GAP43, GASK1A, GBE1, GCSAM, GHRL, GLB1, GLT8D1, GLYCTK, GMPPB, GNAI2, GNAT1, GNL3, GOLGA4, GOLGB1, GORASP1, GPD1L, GPR15, GPR156, GPR27, GPR62, GPX1, GRAMD1C, GRIP2, GRM2, GRM7, GSK3B, GTF2E1, GTPBP8, GUCA1C, GXYLT2, HACD2, HACL1, HCLS1, HDAC11, HEG1, HEMK1, HESX1, HGD, HHATL, HHLA2, HIGD1A, HRH1, HSPBAP1, HTR1F, HYAL1, HYAL2, HYAL3, IFRD2, IFT57, IGSF11, IHO1, IL17RB, IL17RC, IL17RD, IL17RE, IL5RA, ILDR1, IMPDH2, IMPG2, INKA1, IP6K1, IP6K2, IQCB1, IQCF1, IQCF2, IQCF3, IQCF5, IQCF6, IQSEC1, IRAK2, ITGA9, ITGB5, ITIH1, ITIH3, ITIH4, ITPR1, JAGN1, KALRN, KAT2B, KBTBD8, KCNH8, KCTD6, KIAA1143, KIF15, KIF9, KLF15, KLHDC8B, KLHL18, KLHL40, KPNA1, KRABD1, LAMB2, LARS2, LHFPL4, LIMD1, LMCD1, LMOD3, LNP1, LRIG1, LRRC2, LRRC3B, LRRC58, LRRFIP2, LRRN1, LRTM1, LSAMP, LSM3, LSMEM2, LTF, LYZL4, LZTFL1, MAGI1, MANF, MAP4, MAPKAPK3, METTL6, MITF, MIX23, MKRN2, MKRN2OS, MLH1, MOBP, MON1A, MORC1, MRPS25, MST1, MST1R, MTMR14, MUC13, MUSTN1, MYD88, MYH15, MYL3, MYLK, MYRIP, NAA50, NBEAL2, NCKIPSD, NDUFAF3, NDUFB4, NECTIN3, NEK10, NEK4, NFKBIZ, NGLY1, NICN1, NISCH, NIT2, NKIRAS1, NKTR, NME6, NPRL2, NR1D2, NR1I2, NR2C2, NSUN3, NT5DC2, NUP210, NXPE3, OGG1, OR5AC2, OR5H1, OR5H14, OR5H15, OR5H2, OR5H6, OR5K1, OR5K2, OR5K3, OR5K4, OSBPL10, OSBPL11, OXNAD1, OXSM, OXSR1, OXTR, P4HTM, PARP14, PARP15, PARP3, PARP9, PBRM1, PCBP4, PCNP, PDCD6IP, PDE12, PDHB, PDIA5, PDZRN3, PFKFB4, PHF7, PHLDB2, PLA1A, PLCD1, PLCL2, PLCXD2, PLXNB1, POC1A, POGLUT1, POLQ, POMGNT2, POPDC2, POU1F1, PP2D1, PPARG, PPM1M, PPP4R2, PRICKLE2, PRKAR2A, PRKCD, PROK2, PROS1, PRRT3, PRSS50, PSMD6, PTH1R, PTPN23, PTPRG, PXK, QRICH1, QTRT2, RAB5A, RABL3, RAD18, RAD54L2, RAF1, RARB, RASSF1, RBM15B, RBM5, RBM6, RBMS3, RBSN, RETNLB, RFT1, RFTN1, RHOA, RIOX2, RMP64, RNF123, ROBO1, ROBO2, ROPN1, ROPN1B, RPL14, RPL15, RPL24, RPL29, RPL32, RPP14, RPSA, RPUSD3, RRP9, RTP3, RYBP, SACM1L, SATB1, SCAP, SCN10A, SCN11A, SCN5A, SEC13, SEC22A, SEC22C, SELENOK, SEMA3B, SEMA3F, SEMA3G, SEMA5B, SENP7, SETD2, SETD5, SETMAR, SFMBT1, SGO1, SH3BP5, SHISA5, SHQ1, SIDT1, SLC12A8, SLC15A2, SLC22A13, SLC22A14, SLC25A20, SLC25A26, SLC25A38, SLC26A6, SLC35A5, SLC38A3, SLC41A3, SLC49A4, SLC4A7, SLC6A1, SLC6A11, SLC6A20, SLC6A6, SLC9C1, SLMAP, SMARCC1, SNRK, SNTN, SNX4, SPATA12, SPCS1, SPICE1, SPINK8, SRGAP3, SS18L2, SSUH2, ST3GAL6, STAB1, STAC, STIMATE, STIMATE-MUSTN1, STT3B, STX19, STXBP5L, SUCLG2, SUMF1, SUSD5, SYN2, SYNPR, TADA3, TAFA1, TAFA4, TAGLN3, TAMM41, TASOR, TATDN2, TBC1D23, TBC1D5, TCAIM, TCTA, TEX264, TEX55, TFG, TGFBR2, TGM4, THOC7, THRB, THUMPD3, TIGIT, TIMMDC1, TIMP4, TKT, TLR9, TMA7, TMEM115, TMEM158, TMEM39A, TMEM40, TMEM42, TMEM43, TMEM45A, TMEM89, TMF1, TMIE, TMPPE, TMPRSS7, TNNC1, TOMM70, TOP2B, TOPAZ1, TRAIP, TRAK1, TRANK1, TRAT1, TREX1, TRIM71, TRMT10C, TRNT1, TSEN2, TTC21A, TTLL3, TUSC2, TWF2, TXNRD3, UBA3, UBA7, UBE2E1, UBE2E2, UBP1, UCN2, ULK4, UMPS, UPK1B, UQCC5, UQCRC1, UROC1, USF3, USP19, USP4, VGLL3, VGLL4, VHL, VILL, VIPR1, WDR48, WDR5B, WDR6, WDR82, WNT5A, WNT7A, XCR1, XIRP1, XPC, XYLB, ZBED2, ZBTB11, ZBTB20, ZBTB47, ZCWPW2, ZDHHC23, ZDHHC3, ZKSCAN7, ZMYND10, ZNF148, ZNF197, ZNF35, ZNF385D, ZNF445, ZNF501, ZNF502, ZNF589, ZNF619, ZNF620, ZNF621, ZNF654, ZNF660, ZNF662, ZNF717, ZNF80, ZNF852, ZNF860, ZPLD1, ZXDC

Column: DataSheet_4.csv--5q23_2_1
Genes (103): ACSL6, ADAMTS19, AFF4, ALDH7A1, AP3S1, ARL14EPL, ATG12, C5orf15, C5orf24, C5orf63, CAMLG, CATSPER3, CCDC112, CCDC192, CCNI2, CDC42SE2, CDKL3, CDO1, CEP120, CHSY3, COMMD10, CSF2, CSNK1G3, CTXN3, CXCL14, DCANP1, DDX46, DMXL1, DTWD2, FAM170A, FBN2, FEM1C, FNIP1, FSTL4, FTMT, GDF9, GRAMD2B, HINT1, HSD17B4, HSPA4, IL13, IL3, IL4, IL5, IRF1, ISOC1, JADE2, KCNN2, KIF3A, LEAP2, LMNB1, LOX, LVRN, LYRM7, MACROH2A1, MEGF10, MEIKIN, MINAR2, NEUROG1, P4HA2, PCBD2, PDLIM4, PGGT1B, PHAX, PITX1, PPIC, PPP2CA, PRDM6, PRR16, PRRC1, RAD50, RAPGEF6, SAR1B, SEC24A, SEMA6A, SHROOM1, SKP1, SLC12A2, SLC22A4, SLC22A5, SLC27A6, SNCAIP, SNX2, SNX24, SOWAHA, SPMIP10, SRFBP1, TCF7, TICAM2, TIFAB, TMED7, TMED7-TICAM2, TNFAIP8, TRIM36, TXNDC15, UBE2B, UQCRQ, VDAC1, XTBD1, YTHDC2, ZCCHC10, ZNF474, ZNF608

Column: DataSheet_4.csv--10q21_1
Genes (203): A1CF, ADAMTS14, ADK, ADO, AGAP4, AGAP5, AGAP6, AGAP9, AIFM2, ALOX5, ANAPC16, ANK3, ANKRD30BL, ANTXRL, ANXA11, ANXA7, ANXA8, ANXA8L1, AP3M1, ARHGAP22, ARID5B, ASAH2, ASAH2B, ASCC1, ATOH7, BICC1, BMS1, C10orf105, C10orf53, C10orf71, CABCOCO1, CAMK2G, CCAR1, CCDC6, CDH23, CDK1, CFAP70, CHAT, CHCHD1, CHST3, CISD1, COL13A1, COMTD1, CSGALNACT2, CSTF2T, CTNNA3, CXCL12, DDIT4, DDX21, DDX50, DEPP1, DKK1, DLG5, DNA2, DNAJB12, DNAJC12, DNAJC9, DRGX, DUSP29, DYDC1, DYDC2, ECD, EGR2, EIF4EBP2, EIF5AL1, ERCC6, FAM13C, FAM149B1, FAM170B, FAM241B, FAM25C, FAM25G, FRMPD2, FXYD4, GDF10, GDF2, GPRIN2, HERC4, HK1, HKDC1, HNRNPF, HNRNPH3, IPMK, JMJD1C, KAT6B, KCNMA1, KIFBP, LRMDA, LRRC18, LRRC20, LRRTM3, MACROH2A2, MAPK8, MAT1A, MBL2, MCU, MICU1, MRLN, MRPS16, MSMB, MSS51, MYOZ1, MYPN, NCOA4, NDST2, NEUROG3, NODAL, NPFFR1, NPY4R, NPY4R2, NRBF2, NUDT13, NUTM2B, OGDHL, OIT3, OR13A1, P4HA1, PALD1, PARG, PBLD, PCBD1, PCDH15, PGBD3, PHYHIPL, PLA2G12B, PLAC9, PLAU, POFUT4, POLR3A, PPA1, PPIF, PPP3CB, PRF1, PRKG1, PRXL2A, PSAP, PTPN20, RASGEF1A, RASSF4, RBP3, REEP3, RET, RHOBTB1, RPS24, RTKN2, RUFY2, SAMD8, SAR1A, SEC24C, SFTPA1, SFTPA2, SFTPD, SGMS1, SGPL1, SH2D4B, SIRT1, SLC16A9, SLC18A3, SLC25A16, SLC29A3, SPOCK2, SRGN, STOX1, SUPV3L1, SYNPO2L, SYT15, TACR2, TBATA, TET1, TFAM, TIMM23, TIMM23B, TMEM254, TMEM26, TMEM273, TMEM72, TSPAN14, TSPAN15, TYSND1, UBE2D1, UNC5B, USP54, VCL, VDAC2, VPS26A, VSIR, VSTM4, WASHC2C, WDFY4, ZCCHC24, ZFAND4, ZMIZ1, ZNF22, ZNF239, ZNF32, ZNF33B, ZNF365, ZNF485, ZNF487, ZNF488, ZNF503, ZSWIM8, ZWINT
